Paper: PMC9313593
Source: Rummagene, which extracts columns of genes from supplementary tables. Genes are given as human symbols even where the study used another organism, and not in the table's order.

Column: Table1.XLSX-Inherited_myopathies-Unnamed_7
Caption: Click here for additional data file
Genes (17): AGL AMPD1 CPT2 DMD DMPK DUX4 EMD FKTN GAA LAMA2 LDHB LMNA PABPN1 PFKM PGAM2 PGK1 PYGM
